Paper: PMC5376649 (part 1 of 5)
Gene lists read by software from the paper's tables and supplementary files (Rummagene). Names were converted to human gene symbols, whatever the organism studied; row order is not kept.

Column: ncomms14744-s12.xlsx-SC-specfific_reg_regions-Unnamed_5
Caption: Supplementary Data 11Intersection of list of genes associated with human epidermal stem cell-specific regulatory regions and the lists of screen gene target hits
Genes (995): GAPDH, ALCAM, VSNL1, ARNT2, CEBPG, FNIP2, ARHGAP23, SGMS1, GNAL, XXYLT1, CHIC2, SLC20A2, FBLN1, MBP, AOPEP, SUPT16H, SERPINF1, WDFY2, MSRA, AZU1, LGALS3, THRA, IGF2, ZNF566, ZNF518A, VPS72, KLF9, MARF1, AIP, NAV2, NRXN3, CHD2, FLRT3, YAF2, SMCHD1, MTSS1, LYRM1, CAMK1D, TMLHE, NINJ2, CHST7, TLE5, YWHAQ, RBMS3, SERPINB1, PTPN9, THY1, MRPL30, SVIL, OVOL1, CDH13, OSBP2, PLCZ1, SCEL, TBC1D1, PRDM1, MYCL, ETV4, SLC1A3, STAT4, TBX15, RWDD2B, TPD52, PRMT5, AMHR2, PHLDB2, ARAP2, MARK4, ENOSF1, ZNHIT3, RHOH, LRRC1, PPP2R2A, TSPAN14, ANXA2, ACOT7, ZNF326, SEMA3C, TNFRSF18, ST8SIA2, GUCA1B, COMT, TOPORS, NPAS3, UBP1, KCTD5, CRISPLD2, MLLT11, NOTCH2, KLRC4, CKAP4, NBPF15, DRC3, AP1S3, ELOVL6, LDOC1, ANO4, KCNH3, FABP7, TRIM34, CRABP2, F3, PRPF3, GRHL2, RAB31, MMP14, DUSP1, RNF186, VEGFA, SYNJ2, ETNK1, LRRFIP2, TMED10, TRAK1, EPHB4, MEGF9, TYMS, DNAJC15, HPS1, MICAL3, GALK1, LDLRAD3, EFEMP1, MYEOV, U2SURP, PDP1, MYOM1, ATP8A2, COL4A5, CHD3, FAM50B, SEMA3A, CISH, ZNF782, ABTB3, CRYAA, HYI, IFNGR2, MESD, TMCC3, CHRNE, MAP3K7CL, RPS23, ID1, PKM, EYS, DDX47, CD82, CLCA1, HERC3, HSPA8, CCND2, KCNIP4, MYDGF, SLC2A3, SLIT2, MOV10L1, RPL21, GSK3B, TMEM161B, ZBTB16, LPAR2, NUAK2, PXN, PPP4R1, BZW1, EIF6, TMEM17, EIF3E, DSG2, GGCX, KANK1, EPHB3, CD52, NMT2, CD109, MALL, PLCH1, EYA2, ANKRD2, CAP1, TFAP2C, LMNA, ZBTB17, RAP1GAP2, SOWAHC, HK1, ROR1, CAPN2, HMCN1, SERTAD4, TK2, ANP32A, MACROD2, CREB1, GHITM, EEF1G, TGFBI, VEZT, RAPGEF2, ERG, ARL4D, RXRA, PKP1, ADAM9, DAB1, RAP2B, ARHGAP26, ABI1, HBEGF, AMN1, EIF5, SNUPN, ERCC1, CDKN2D, CCT6A, NEK7, JMJD7-PLA2G4B, MROH9, PRKD2, SNX9, PARN, RPL3, TRIB2, UQCR10, TOP1, PDCD1LG2, EIF3L, BFSP1, TOGARAM2, XDH, LEKR1, GPC5, TBX4, EVC, COL7A1, SNN, ASIC1, SOX6, ITGB4, SOCS3, MGAT5B, PDE4A, UBTF, NRG2, INPP4B, FBXO31, CLMB, MAP2K4, CXCL8, SPATS2L, YAP1, CMIP, RAC1, BHLHE40, CLIP4, ATP1B3, IL31RA, FAT2, EXT1, TOX, MBNL2, OR4D9, PDE4DIP, PPIF, ABCA10, IPO7, GNPNAT1, THSD7B, ERN1, SSR3, EXPH5, FMN1, KLK10, NR6A1, ITPK1, CHUK, SIGLEC15, HOPX, RASAL2, TTC39C, NIPAL2, CSPG4, CFAP20DC, TCEA3, OAT, ESYT2, STON2, KIF17, MLIP, CAMK4, ZHX2, CSTB, GLTP, CASP10, PLK3, PAK6, IER5, KRT6B, MIPEP, CYP26B1, TEX10, PPP6C, PRELID1, SDC1, PKP3, IRAG1, STK10, MSH4, RGS12, DKK1, ERC1, BEST3, GLDC, MYH9, ROBO4, CACNA1I, GIT1, DLG5, DNAH3, GRHL3, GSG1, P2RY14, AREG, GNAI1, CD3E, CCK, TTC28, STOX1, OSBPL10, CXCL1, KEAP1, CFDP1, CREG2, FOLR1, LRIG1, RPS12, CD59, WNT7A, IER3, BCL2L1, RAD1, KLF6, SYNE2, DNAJA1, AMT, GKN1, SOX12, STX4, BLVRB, MET, CIMIP1, MYOF, INPP1, HEG1, GUK1, GRAMD2B, WDHD1, IRS2, ZBTB38, SMARCA2, A1BG, MAML2, MT1A, BICD2, BAIAP2, SLC25A21, DNAH9, UBE2G1, LRP11, CDC25B, GABBR1, STAT3, ADM, KCNMA1, EGFR, MTHFD1L, IL20RB, SPMAP2, PPP3CA, SLC12A6, LZTS1, MKNK2, SERPINH1, CD9, EIF4B, GPR68, BCKDHA, TSKU, ERRFI1, ST3GAL5, YTHDC1, ABCG2, WDFY1, FGFBP1, LIMA1, SNRPA, ANKDD1A, MIOS, USP8, ADAMTS6, ALOX12, ZNF608, SYN3, DAP3, CASZ1, ST6GALNAC2, ATP5PF, SLC35G1, DENND2B, SIPA1L3, ERBB3, IGF1R, NANS, DEFB1, RFPL4B, SCG5, NTRK2, CTBP2, BCL3, PHF20, ABAT, NR2C2, MEGF8, MECOM, DCTN4, MTMR1, SMC5, SCARB1, PAX5, BACH1, BGLAP, DAAM1, DHX16, ING1, AHDC1, DRG2, TMEM11, PISD, HEXIM1, ME3, CAV1, ADA, CD151, NDUFA9, CHST10, COL4A2, IGFL2, SNCG, USP3, HSF2BP, DYNLL1, SYNPO, CHRNB1, TUSC3, IL1B, AP1G1, PLD5, SHB, PLEKHG3, PLEKHA2, GRM5, APBB2, IPO9, ARHGAP18, PSG2, GGA2, RGS4, NFATC4, IGSF3, FRMD4B, TFPI2, NIBAN2, PDPN, SLC9A5, SIAH2, FAT1, RAB38, DCTN1, RAD51B, SMAD3, THUMPD3, ZNF345, PARD6B, VEZF1, BMAL2, TRA2B, SORL1, DIDO1, MPZL1, GNG7, TMEM154, DENND5B, VAV2, ACTR3B, MYO3B, PRKCE, PNMA1, LIN7C, ENTPD6, HERC4, SART3, ADORA2B, SUCLG2, DNMBP, DLGAP1, ARHGEF28, CD44, KIFC3, MB21D2, MAP3K9, OSER1, GDPD4, VMP1, CLDN12, ATP2A2, SALL2, CDH26, CCL20, COL17A1, AACS, RPL27A, HSPG2, ALDOB, BCAS1, MTAP, ATP12A, CASQ2, PTPRCAP, GLI1, WDR91, SLC2A9, STARD13, RETREG1, SLC8A2, GPR85, ACOX1, WDR5, OR10G9, KIAA1217, ASAP2, RIN3, DDX1, FRMD5, AAMP, NEMP2, IGFBP7, TAGLN2, PRIM2, FGF8, ITGB6, HMOX2, DDAH1, PRMT1, CDK4, PCED1B, LEMD1, RHOBTB2, ARHGEF18, COL12A1, AJAP1, FCMR, DAPP1, NFAT5, DPH1, DUSP6, NBEAL2, NECTIN1, CSGALNACT1, CACNB4, CAMLG, IRF2BPL, SLC9A9, PACS1, MNT, SEMA4B, PDGFC, AFG2A, ST6GALNAC5, PARD3, TMCC1, SLF2, ULBP2, PIGL, CCNI, RNF216, SRPK2, SYPL1, PRMT8, MAPK6, FAM9C, ERGIC1, KIRREL1, CCDC88C, NFE2L2, MOB3B, FASLG, DOCK9, SDK2, RAB18, IL4R, KLHDC4, EXTL1, IRAK2, ARHGEF4, DAPK2, GPX7, SPIDR, DCLRE1A, RAP1GDS1, TBCD, TEAD1, RGS3, SBF2, DENR, GET3, PRR15, ARL2BP, UBC, PTHLH, NT5E, LMO7, STX3, KCNG2, ADTRP, PNOC, TIAM1, FXYD1, SLC2A1, DPF1, SLC7A11, ARHGAP35, NFIA, P3H2, ZBED5, RAPGEF6, MYLK, SETD1B, CELF1, CLDN20, ANTXR2, BLK, PJA1, CAMK2N1, CPQ, APOO, SUPT7L, ID3, OCIAD1, PEX26, MACF1, USP40, MAML3, ABCA5, LDLR, AMOTL1, CPA1, CTSL, BCAS2, PTK2, LTB4R, TRIP12, MAB21L3, FBXO34, VEGFC, BMP5, ASPN, NGF, MORC2, AIM2, FAF1, NSD3, TAMM41, TAF15, EPM2A, CTSH, AGFG2, CTNS, IGF2R, ATP13A3, TONSL, ARID5B, SLC39A2, GPX4, BNC1, EEF1A1, GIPR, GAB1, BABAM2, FRMD4A, HOXA3, HPCAL1, JARID2, PADI2, APCDD1, RNF168, CAPRIN1, SOX7, NXN, TRAPPC3, ARHGDIB, AP4S1, GJA4, FRMD6, ADGRG1, SPAG17, MED15, PITPNC1, XRCC3, SHISA6, FERMT1, GNA12, ANXA1, DLK1, H1-3, HIPK2, EHF, RAD18, IGF2BP2, C2CD2, RGS20, YWHAH, ACP2, NEDD4L, PNLIPRP3, FBXO11, UAP1, PRKCQ, AQP3, ITGB1, ATP5MC2, S100A2, EMP1, CCDC90B, THNSL1, CRYZ, TEK, PEX10, PDE4D, NRG1, HSD11B2, GPRC5A, SOS1, BCAR3, TRERF1, LRRFIP1, BCR, GCLC, SPTY2D1, TJP2, PTPN13, MYO16, GTF2IRD1, KLRB1, PLB1, HAPSTR1, CDKAL1, IREB2, NCS1, FBXL2, ATAD3A, CTSW, N4BP1, TAF1B, ADIPOR1, FTSJ1, CD7, MAPKBP1, RNF13, PSG4, SERPINB5, CAPNS1, SCYL1, NPNT, TNFAIP3, ALDH4A1, BICRA, GUCA1A, PKP2, SUCLA2, VCP, POC1B, ZNF395, PSMC3, SERPINB2, CCND1, PPP1R3B, FES, CRYL1, TFAP2A, UBE2H, SMU1, SLC1A5, ANXA3, SH3TC1, ASIC2, AGK, ZNF462, AUTS2, TENM4, SMURF2, CTTNBP2NL, VWA2, COL6A1, IVD, ZNF165, PPFIBP1, PITPNM3, ZNF516, LPCAT1, B4GALT1, SLMAP, CDK2, ADIG, TBC1D2, PPL, ASCC1, VIRMA, GNA13, PLD2, PDZD2, IGFBP4, MEAF6, KCTD1, SPOP, TENM2, AURKAIP1, EHD1, LTBR, SLCO3A1, TMEM216, AGO2, IKBKB, ECM2, ITPR1, FLNB, STAM2, TBC1D9, DST, CHD9, ISM1, RPTOR, JADE2, PCDH7, GLIPR1L2, CLMN, TOP3B, NDUFB4, CDH3, PMS1, SH3PXD2A, CDH23, IVL, SPTLC3, PRICKLE2, CDKN1A, GART, FRYL, LRRC17, EBF1, EDN1, ARRB1, MYO1D, CDCP1, LRBA, SLC26A2, ARRDC3, IL1RAP, DIAPH3, SNAI2, PPP2R5C, CCNE1, DNASE1, ASTN2, KIAA0040, TACC2, LAMA3, FGGY, SDC4, CLEC16A, THSD4, TRMT11, MRPL38, CAB39, EPB41L2, RUSC2, QRICH2, ZBTB7C, HEXB, PALLD, KDM2B, PADI1, NDUFA7, IFI35, TGIF1, PTPRO, CXCR5, RACK1, ATE1, CSF3, NCKAP5, CENPI, THBS2, E2F2, TMEM242, DIP2A, VPS29, U2AF2, EHD4, CAST, OGDH, PCBP3, CDK5RAP2, KIF13A, FBLIM1, GIMAP8, PRPH2, DDX59, STRN, GPSM2, APOF, PPP1R3C, RPRD1A, BAX, WEE1, PRDM10, ARHGAP4, TGFBR1, POLR2F, CDC6, JMJD1C, GRIK5, EOMES, ERCC6, FKBP5, AFAP1, GNAT1, SLC35F2, CFAP46, ACTB, APLN, ACTN1, WBP2, ETS1, FDFT1, CCN1, CITED4, FCHO2, MGRN1, LIMK2, HSD11B1, PRSS50, MEMO1, DGLUCY, CRACDL, JPH2, MYO18A, PPAT, MRPL15, PRMT3, ELOB, NANOS3, FEM1B, SMG7, ADGRG7, MLLT10, SULT1B1, FCGRT, HNRNPF, MEF2D, OR7C1, IQCH, HNRNPA3, SPTBN1, CLXN, SMAD7, RAB3IP, CSNK1E, TGOLN2, PFKFB2, DAO, GOLPH3, LIPC, SCD, LAMA5, NDUFC2, SEMA5A, EPHA2, SH3BP4, WNT6, ANKRD11, RUNX1, ALDOA, DYNC2I1, MAP3K20

Column: ncomms14744-s12.xlsx-Intersections_with_screen_hits-Unnamed_0
Caption: Supplementary Data 11Intersection of list of genes associated with human epidermal stem cell-specific regulatory regions and the lists of screen gene target hits
Genes (27): RPL3, SPTLC3, YAP1, YTHDC1, SNRPA, TRIB2, VIRMA, PKP3, RPL21, CRYZ, C2CD2, GAPDH, MYO3B, CSTB, NCS1, ANKRD11, CLDN12, N4BP1, SCEL, SIAH2, RPS23, WBP2, RIN3, BCAR3, KDM2B, IGF2BP2, CASZ1

Column: ncomms14744-s12.xlsx-Intersections_with_screen_hits-Unnamed_3
Caption: Supplementary Data 11Intersection of list of genes associated with human epidermal stem cell-specific regulatory regions and the lists of screen gene target hits
Genes (356): KIAA1217, RXRA, MSRA, SLC2A1, FRMD4B, GRIK5, JMJD1C, THRA, ASPN, EPB41L2, MARF1, CHST7, PPP1R3B, ENOSF1, BGLAP, RGS12, KCTD5, UBC, ASCC1, EGFR, LMNA, NUAK2, GNAI1, PADI2, PPP4R1, RAB31, IGF2BP2, PEX26, ANP32A, PITPNC1, COL12A1, OVOL1, GTF2IRD1, EIF6, VAV2, PCDH7, GAPDH, XRCC3, FRYL, RPL3, FLNB, IVL, HPCAL1, ARHGAP18, PLK3, SOX7, SPMAP2, GCLC, EXPH5, CMIP, FASLG, SMAD7, CRYZ, TBC1D9, TUSC3, ADAM9, CDK4, ERCC1, DNAJA1, FBXL2, INPP4B, MTSS1, PRMT1, TRMT11, SYN3, IL1RAP, RPTOR, MLLT11, SNRPA, LZTS1, ST3GAL5, AIM2, EYA2, DNAJC15, USP40, NRXN3, IL20RB, PIGL, SLC12A6, FCGRT, KIFC3, GRHL2, ITPR1, RAD1, SLF2, SETD1B, ELOB, ADGRG1, FBLN1, PRPF3, GPC5, FAT2, YTHDC1, ZNF782, SEMA3A, SYPL1, TFAP2A, U2AF2, TNFAIP3, FGFBP1, GPX7, ST6GALNAC5, ITGB1, DDX47, BNC1, SCEL, YWHAQ, DNMBP, ABI1, GART, CDH26, F3, IL4R, LRBA, PKP1, TBC1D2, BCAR3, THUMPD3, PPP3CA, MTHFD1L, LTBR, IER3, MAP3K9, ULBP2, ME3, CAST, SNUPN, A1BG, EIF3E, S100A2, UBP1, GPR68, RAP2B, HNRNPF, GET3, N4BP1, TRAPPC3, GAB1, FRMD4A, TSPAN14, RHOH, KCNG2, TRIM34, CTSL, ROBO4, DCLRE1A, PDE4A, SH3TC1, ARAP2, CFDP1, CLIP4, PLCH1, GALK1, PNOC, SMU1, STAT3, ACTR3B, ADGRG7, HERC3, RAB18, CAV1, UBE2H, LRP11, CDK2, CAP1, AGO2, ADM, CDKAL1, B4GALT1, PTK2, CSF3, MYCL, TENM2, DCTN4, PDE4D, FEM1B, CDC6, MNT, EMP1, PPP6C, MYO18A, PAX5, GUCA1A, TCEA3, DCTN1, TMCC3, SUPT16H, PPP1R3C, THY1, TBX4, ERGIC1, PSG2, FLRT3, PTHLH, AUTS2, TTC28, COL6A1, FCHO2, ABTB3, LIMK2, PEX10, RAP1GDS1, KIRREL1, IRS2, EEF1A1, FXYD1, ASIC1, AZU1, ZNHIT3, DAP3, STX4, NR6A1, BFSP1, SHB, OSBP2, FBLIM1, RPL21, CCL20, SMARCA2, VEGFA, CSTB, NFE2L2, E2F2, SULT1B1, GGCX, RPS12, SMURF2, CLDN20, CDK5RAP2, WDR91, PNMA1, TGFBI, ZNF566, NGF, NFAT5, PARD6B, JADE2, ZBTB38, WEE1, OGDH, LMO7, SIAH2, CAMK1D, MYH9, LRRC17, NDUFA9, EPHA2, CRABP2, AJAP1, RNF216, THBS2, TRERF1, TOP1, BICD2, RAB38, ZBTB17, ATP5PF, CASQ2, TMED10, MEGF8, EEF1G, GUK1, TLE5, MED15, SH3BP4, MBP, BCL3, DIAPH3, TFPI2, COL4A5, PTPN13, LIPC, KRT6B, FBXO31, MRPL15, PPFIBP1, IGFBP4, IGF1R, DIDO1, ZNF516, CYP26B1, PSMC3, CCT6A, DENND2B, SERTAD4, NDUFC2, CAMK2N1, PARD3, ADAMTS6, HSD11B2, COL4A2, AREG, WBP2, MMP14, AACS, HEXB, TONSL, NPNT, ATP8A2, MACF1, ENTPD6, ASTN2, GHITM, STK10, PLCZ1, DSG2, EXT1, PRMT3, STRN, AQP3, ACOX1, NDUFA7, P2RY14, HMCN1, PKM, TAF1B, TACC2, LDLR, LIMA1, EIF5, SERPINB1, OR4D9, EYS, UQCR10, LRIG1, PRPH2, KEAP1, MYO16, MYO3B, CDKN1A, YAP1, ARID5B, TRAK1, NBEAL2, WDFY1, PDE4DIP, GOLPH3, MYOM1, SEMA3C, CD151, DAAM1, PRKCE, EFEMP1, CISH, MOB3B, MEGF9, KLHDC4, SPIDR, ACOT7, ATP12A, ZBTB16, TBX15, RBMS3, FAT1, TAF15, DENR

Column: ncomms14744-s12.xlsx-Intersections_with_screen_hits-Unnamed_6
Caption: Supplementary Data 11Intersection of list of genes associated with human epidermal stem cell-specific regulatory regions and the lists of screen gene target hits
Genes (15): RPL21, CRYZ, IGF2BP2, YTHDC1, SIAH2, SCEL, SNRPA, GAPDH, YAP1, MYO3B, BCAR3, WBP2, CSTB, RPL3, N4BP1

Column: ncomms14744-s12.xlsx-Intersections_with_screen_hits-Unnamed_9
Caption: Supplementary Data 11Intersection of list of genes associated with human epidermal stem cell-specific regulatory regions and the lists of screen gene target hits
Genes (11): VIRMA, CLDN12, ANKRD11, SPTLC3, CRYZ, CASZ1, GAPDH, BCAR3, KDM2B, NCS1, RIN3

Column: ncomms14744-s12.xlsx-Intersections_with_screen_hits-Unnamed_12
Caption: Supplementary Data 11Intersection of list of genes associated with human epidermal stem cell-specific regulatory regions and the lists of screen gene target hits
Genes (16): YTHDC1, RPL21, SIAH2, IGF2BP2, PKP3, RPL3, WBP2, MYO3B, CSTB, C2CD2, SNRPA, RPS23, N4BP1, TRIB2, SCEL, YAP1

Column: ncomms14744-s12.xlsx-Intersections_with_screen_hits-Unnamed_15
Caption: Supplementary Data 11Intersection of list of genes associated with human epidermal stem cell-specific regulatory regions and the lists of screen gene target hits
Genes (14): EXPH5, SLC12A6, PARD6B, UBE2H, FLRT3, PPFIBP1, GOLPH3, TBC1D9, PLCZ1, DENND2B, PLK3, SERTAD4, CASQ2, GCLC

Column: ncomms14744-s12.xlsx-Intersections_with_screen_hits-Unnamed_18
Caption: Supplementary Data 11Intersection of list of genes associated with human epidermal stem cell-specific regulatory regions and the lists of screen gene target hits
Genes (340): U2AF2, A1BG, CSF3, ARAP2, NGF, DCTN4, OGDH, DIDO1, ASCC1, DIAPH3, KEAP1, FLNB, PLCH1, EIF6, DDX47, CDKN1A, BFSP1, SYPL1, PKP1, IER3, HERC3, COL4A5, P2RY14, ASTN2, ENTPD6, IRS2, TFAP2A, CD151, LRIG1, ADM, PTPN13, TRERF1, PIGL, TCEA3, SPIDR, RAB18, INPP4B, CISH, SHB, KIRREL1, PDE4D, JADE2, SMU1, CDC6, PADI2, MYO18A, SNRPA, LIMK2, PRPH2, OSBP2, N4BP1, PPP4R1, B4GALT1, GPC5, ST3GAL5, MEGF9, FXYD1, SMAD7, MYO3B, RAD1, THY1, TAF15, EMP1, MLLT11, CFDP1, SIAH2, LTBR, TUSC3, DNMBP, SEMA3A, ZNHIT3, ADAM9, CMIP, TBX4, CDH26, THUMPD3, AACS, PARD3, HSD11B2, CRYZ, EEF1G, PPP6C, THBS2, RAP1GDS1, PAX5, ITPR1, STRN, CLIP4, LDLR, LIMA1, ATP12A, NDUFA7, SERPINB1, CTSL, TONSL, ENOSF1, ERGIC1, MSRA, RNF216, TSPAN14, SETD1B, IGF1R, TMED10, TNFAIP3, ERCC1, IL4R, GUK1, DAAM1, PTK2, BNC1, VEGFA, FRMD4B, RBMS3, TRMT11, KRT6B, PNOC, SUPT16H, ZBTB17, MRPL15, RPL21, KIAA1217, GRHL2, GALK1, WBP2, ACOX1, ZNF566, PSG2, GGCX, PITPNC1, LIPC, EPHA2, CRABP2, ZBTB16, YTHDC1, OVOL1, PRPF3, KLHDC4, SCEL, NFE2L2, SH3TC1, PNMA1, SLF2, EYS, SMARCA2, EFEMP1, ASIC1, GPR68, CAV1, MBP, BICD2, ZNF782, ROBO4, CAMK1D, MTHFD1L, AZU1, CAMK2N1, CDKAL1, ARHGAP18, UQCR10, PSMC3, DNAJA1, GUCA1A, NDUFC2, WDR91, LZTS1, SMURF2, USP40, TRAK1, VAV2, ME3, GNAI1, TFPI2, LRBA, ADAMTS6, ADGRG7, DCTN1, GPX7, TBX15, FBLIM1, WEE1, CDK5RAP2, PDE4A, MACF1, PCDH7, E2F2, NFAT5, IL1RAP, HMCN1, THRA, RAB31, COL12A1, STAT3, MMP14, ANP32A, S100A2, TAF1B, DENR, RPL3, SOX7, NDUFA9, DNAJC15, ABTB3, NR6A1, TACC2, BGLAP, JMJD1C, DSG2, FBXO31, UBP1, MEGF8, ACOT7, BCL3, LRP11, TRIM34, PKM, CDK2, EYA2, MTSS1, SYN3, DAP3, LMO7, NRXN3, FCGRT, ELOB, AQP3, HNRNPF, SEMA3C, KCTD5, ZBTB38, STK10, MYH9, CAP1, SH3BP4, PTHLH, WDFY1, CAST, FGFBP1, TBC1D2, PEX26, TGFBI, NUAK2, PRKCE, NBEAL2, PEX10, RXRA, PDE4DIP, IVL, NPNT, RHOH, TOP1, HEXB, CSTB, GHITM, ARID5B, AUTS2, TMCC3, KCNG2, EIF3E, AREG, MYO16, RGS12, F3, SLC2A1, TTC28, COL4A2, SULT1B1, DCLRE1A, GET3, GRIK5, CYP26B1, LMNA, PPP1R3C, OR4D9, GTF2IRD1, TENM2, RAP2B, ULBP2, ATP5PF, TLE5, FAT1, FAT2, MARF1, ST6GALNAC5, CDK4, ADGRG1, RPS12, BCAR3, IGF2BP2, IL20RB, LRRC17, FCHO2, FBXL2, UBC, CCL20, ABI1, CLDN20, GAPDH, PPP3CA, PRMT1, MED15, MYOM1, PRMT3, CHST7, GART, EXT1, MOB3B, YWHAQ, ZNF516, EEF1A1, ITGB1, STX4, KIFC3, MYCL, AIM2, FEM1B, MNT, SPMAP2, CCT6A, IGFBP4, FRMD4A, ASPN, TRAPPC3, EPB41L2, AJAP1, COL6A1, FASLG, RPTOR, RAB38, EIF5, SNUPN, GAB1, AGO2, XRCC3, FBLN1, YAP1, MAP3K9, ACTR3B, FRYL, EGFR, PPP1R3B

Column: ncomms14744-s12.xlsx-Intersections_with_screen_hits-Unnamed_24
Caption: Supplementary Data 11Intersection of list of genes associated with human epidermal stem cell-specific regulatory regions and the lists of screen gene target hits
Genes (12): YAP1, RPL21, SIAH2, MYO3B, SNRPA, SCEL, RPL3, WBP2, IGF2BP2, YTHDC1, CSTB, N4BP1

Column: ncomms14744-s13.xlsx-Intersections_with_screen_hits-Unnamed_0
Caption: Supplementary Data 12Intersection of list of genes associated with human epidermal stem cell- and terminal differentiation-specific enhancers and the lists of screen gene target hits
Genes (198): QSOX1, DEF6, OSTF1, S1PR4, HEXIM2, EIF3M, DVL1, SNRPD1, RSL24D1, ANKRD55, RPL11, MDN1, TBC1D7, TASP1, DCP2, CYP27C1, EIF2B2, CSTB, RPL18A, MORF4L1, ANAPC1, NYNRIN, NRARP, SGK1, TRAF7, MLF2, PSG1, CLDN12, SSR1, ANKRD11, EIF4A3, GOLGA8B, MDFIC, AGRN, FBXL19, SCEL, TPST2, VPS45, TRMU, ANKRD13C, EIF3D, PSD4, MAB21L2, TRPM1, RPL27, RPL24, RPS21, HSPA13, SRGN, NFE2L3, ZNF682, EGFL7, OSBPL11, PRDM14, GAPDH, ZC3HAV1, ZNF57, ZMYND8, ENKUR, BCAP29, AKNA, SHISA2, MN1, FBN2, UBAP2, ZNF789, DERL1, RDH10, SPTLC3, RPL37A, ZNF212, RPS26, ADGRF1, EHBP1, CEP192, PEG10, ALG10, PITPNA, NDC80, KHDRBS1, SNU13, ILKAP, PLAAT2, NHSL3, CD86, YWHAE, LSM5, RPS6, CPA6, UCN3, TCEA1, PPP2R3A, KDM2B, MYO3B, CLPP, ABCF1, CLPB, YAP1, DSC1, DPP9, RIN3, WSB2, CBR4, RAPGEF3, RPL31, RPS14, RPLP1, NEGR1, KCMF1, WBP2, FAM124B, TSPYL4, LRRC20, MRPL1, PLEKHF2, ATL1, HEATR3, CASZ1, COX7A2L, CDH6, SMC2, SETD2, SH3BGRL3, TPCN2, EXOC1, WDR43, IGF2BP2, PRG4, NUFIP1, TMEM135, SERPINB8, RRP12, CHERP, ERO1A, SETX, TBC1D8, FAM13A, TMEM127, DENND2D, SNRPE, RPS27A, MKLN1, COPS7A, PPP4R4, TCP10L, MTF2, SCARA3, SOX5, CEP68, RFFL, YTHDC1, ARAP1, KCNIP2, HMBOX1, TMBIM6, ERMP1, ZDHHC5, TRIB2, NFRKB, RIOK1, SLC4A1AP, ZNF774, LSM4, MED30, LSM3, PRSS38, UPK1B, TWIST2, RUFY3, CYB5D2, DYNC2I2, BCAR3, USP31, HEATR1, NHP2, OGN, TMEM130, AMOTL2, N4BP1, SENP8, SNRPC, HS3ST4, ZSCAN5A, ETF1, SPIRE1, MGST2, RPLP0, BAZ2A, ZNF771, RASGEF1B, ZNF703, RASA2, COPB1, SPINK5, ENDOD1, ZNF469, C2CD2, SIAH2

Column: ncomms14744-s13.xlsx-Intersections_with_screen_hits-Unnamed_2
Caption: Supplementary Data 12Intersection of list of genes associated with human epidermal stem cell- and terminal differentiation-specific enhancers and the lists of screen gene target hits
Genes (28): SSR1, RPS14, CYRIA, OSTF1, STK17B, NFE2L3, UBAP2, CNOT8, FGF21, NYNRIN, KAT5, SNRPD1, RCE1, SIAH2, RUFY3, CNOT1, PITPNA, ANAPC1, CPA6, KCMF1, RPL15, TTYH1, UPK1B, RPS3, HMBOX1, SAMD1, KIF11, TMEM127

Column: ncomms14744-s13.xlsx-Intersections_with_screen_hits-Unnamed_4
Caption: Supplementary Data 12Intersection of list of genes associated with human epidermal stem cell- and terminal differentiation-specific enhancers and the lists of screen gene target hits
Genes (51): MN1, EIF2B2, AKNA, SPIRE1, SHISA2, MED16, S1PR4, PKP3, NHSL3, MGST2, RPS26, RPL31, RIOK1, SNRPC, CASP9, YWHAE, KCMF1, ZNF212, ALG10, CNOT1, NHP2, RPL27, SCARA3, RAPGEF3, DYNC2I2, ERO1A, ZNF469, CASZ1, OSBPL11, UBAP2, NARF, RPL37A, ZNF577, TBC1D8, YAP1, SGK1, NDUFS5, BCAR3, SNRPE, PHYH, COPS3, FBXL19, FAM124B, RRP12, RASA2, GAPDH, LSM3, NRARP, SERF2, ZMYND8, N4BP1
